Paper: PMC4950165
Gene lists read by software from the paper's tables and supplementary files (Rummagene). Names were converted to human gene symbols, whatever the organism studied; row order is not kept.

Column: 12955_2016_Article_511.nxml--Item
Caption: During the recruitment phase 4**3**  Patients’ ABS-G ratings at time point 1p1p2p3p4p5p6p7p8p9p10p11p12p13p14p15p16p17p18p19p20
Genes (9): CDKN2D EXOSC1 EXOSC10 EXOSC2 EXOSC6 EXOSC8 EXOSC9 MRPL28 TPPP3
